Gene lists read by software from the paper's tables and supplementary files (Rummagene). Names were converted to human gene symbols, whatever the organism studied; row order is not kept.

Genes (7): C3, C4A, CRP, IL2, IL4, IL5, IL6
Column: tvst-14-12-19_s002.xlsx-Supplementary_Table_3-Supplementary_Table_3_Serum_cytokine_profiles; tvst-14-12-19_s002.xlsx-Supplementary_Table_5-Supplementary_Table_5_Serum_cytokine_profiles; tvst-14-12-19_s002.xlsx-Supplementary_Table_5-Unnamed_12; tvst-14-12-19_s002.xlsx-Supplementary_Table_5-Unnamed_23

Paper: PMC12710778
